Paper: PMC13630343
Source: Rummagene, which extracts columns of genes from supplementary tables. Genes are given as human symbols even where the study used another organism, and not in the table's order.

Column: ic6c02332_si_001.pdf-150-Unnamed_0
Genes (5): F3 ATP5PF F7 F5 F2
